Paper: PMC6982409 (part 2 of 2)
Source: Rummagene, which extracts columns of genes from supplementary tables. Genes are given as human symbols even where the study used another organism, and not in the table's order.

Column: peerj-08-8371-s007.xlsx-Table_S6-Unnamed_61
Genes (38): CSF2, POLQ, HLX, DEPDC1, BDKRB2, UHRF1, IFIT2, SESN2, CDC6, SOX9, CXCR4, MACROD1, SACK1G, NEK2, PTCH1, SVIP, HTR2A, ANKRD1, BIRC5, DOK2, CCR7, PBK, TRIM21, SOD2, ATF3, CSRNP1, DUSP16, E2F8, NOCT, SAT1, KLF15, PADI2, BATF2, HES1, ANLN, DLL1, MAD2L1, DTL

Column: peerj-08-8371-s007.xlsx-Table_S6-Unnamed_62
Genes (41): SPDL1, DLL1, NR4A1, CDC6, NEK2, TOP2A, UHRF1, CD34, XRCC2, NR4A2, NPY, PADI2, ZBTB5, PLK1, CREBRF, CXCL8, ATF3, ANKRD1, SQSTM1, IRF7, NLRC5, DEPDC1, HELLS, E2F8, KLF15, POLE, HMGB2, ZNFX1, PBK, DYRK3, MYBL1, COLEC12, MCM2, PTCH1, NR1D1, FOXS1, MMP3, NUCKS1, GDF6, ANG, ZC3H12A

Column: peerj-08-8371-s007.xlsx-Table_S6-Unnamed_63
Genes (40): TLR2, CDC45, MST1R, ISG15, SQSTM1, FBXL20, HMGB2, TRIB1, PTAFR, DEPDC1B, PLK1, CCL3L1, STMN1, CCDC8, SMC4, NR4A2, CDCA5, MAFF, NR1D1, POLQ, DYRK3, ATF3, BATF2, NUPR1, CYP26A1, TOP2A, ADRA2A, FOXS1, RNF213, ID1, IRF1, NEK2, CDCA7, CDCA8, COLEC12, DLL1, UHRF1, HES1, CNIH3, PTCH1

Column: peerj-08-8371-s007.xlsx-Table_S6-Unnamed_64
Genes (39): PER1, PTCH1, CCL3L1, NEK2, AURKB, SFRP2, IFIH1, CEMIP, BIRC5, DTX3L, MKI67, MST1R, CREBRF, SQSTM1, POLE, IRS2, PIMREG, HES2, HJURP, CDC45, TRIM21, EDN1, SESN2, EXO1, ID1, CSF2, NR4A1, ZC3H12A, CCDC8, SOX9, HELLS, KLF15, PASK, MACROD1, NR4A2, FOSB, SH3PXD2B, SOD2, IRF1

Column: peerj-08-8371-s007.xlsx-Table_S6-Unnamed_65
Genes (34): TRIM21, CDC6, IRF1, DEDD2, ANLN, ARID5B, IRS2, DLL1, CREBRF, SESN2, GDF6, PER1, ATF3, PADI2, SOX9, MCM7, ADRA2A, CCL20, SGK1, HES1, EDN1, NLRC5, SACK1G, CCNB1, NPY, NFKBIZ, BBS7, NR1D1, CCDC8, ZC3H12A, CDCA7, NOCT, E2F8, NR4A2

Column: peerj-08-8371-s007.xlsx-Table_S6-Unnamed_66
Genes (37): DTL, SOX9, BIRC5, FOSB, TRIP13, NUCKS1, ARID5B, MMP3, UHRF1, TOP2A, ID1, EXO1, PADI2, DNA2, CCL20, IRS2, BCL2L11, NR1D1, EDN1, TRIM21, DHX58, RNF213, CSRNP1, CREBRF, DIAPH3, TRIB1, SGK1, MYBL1, SOD2, SESN2, ANG, DEDD2, ANLN, CDCA7, MX2, HES1, PLK1

Column: peerj-08-8371-s007.xlsx-Table_S6-Unnamed_67
Genes (35): NUCKS1, MST1R, NPY, PTCH1, MAFF, RMI2, ZC3H12A, DUSP16, CCNB3, CCL20, CDC6, TREX1, SEMA4D, AURKB, ZBTB5, CERS4, NEK2, ATF3, ID1, HTR2A, PLK1, MACROH2A2, MAD2L1, FOSB, PPIF, CHAC1, BATF2, IL11, CCR7, HES1, PASK, DUSP1, PIMREG, DNA2, GDF6

Column: peerj-08-8371-s007.xlsx-Table_S6-Unnamed_68
Genes (37): KLF15, IRS2, NEK2, MAD2L1, NR4A1, CSRNP1, DLL1, DEPDC1B, PASK, PTCH1, CSF2, CDC6, PPIF, SNAP25, SQSTM1, RFTN2, NFIL3, ZC3H12A, EDN1, BATF2, MACROH2A2, PER1, CREBRF, DEPDC1, TOP2A, NUCKS1, SVIP, IFIT2, DUSP16, SESN2, TRIB1, MCM2, SOX9, DTL, ZBTB5, NR4A2, AURKB

Column: peerj-08-8371-s007.xlsx-Table_S6-Unnamed_69
Genes (37): CD34, ZNFX1, TRIB1, NR1D1, KIF20B, GDF6, CDCA7, DOK2, DHX58, TOP2A, NR4A2, CHAC1, FOXS1, MAD2L1, NEK2, CTNS, MCM3, ACTA2, CCNB1, SGK1, ZBTB5, TREX1, DTX3L, SH3PXD2B, MYBL1, ZC3H12A, CREBRF, DLL1, IRF7, DEPDC1, IRF1, DUSP1, POLQ, HLX, HES1, SCARF1, CCL3L1

Column: peerj-08-8371-s007.xlsx-Table_S6-Unnamed_70
Genes (39): DUSP1, PADI2, GDF6, FOXS1, ZC3H12A, KLF15, MCM2, POLQ, ID1, PBK, MAFF, ABL2, RMI2, TOP2A, TRIB1, SESN2, ANG, MKI67, CCL3L1, PIMREG, NFKBIZ, ANKRD1, PASK, AURKB, MYBL1, CDCA5, PERM1, PER1, BIRC5, CENPA, CDCA7, CHAC1, MYH14, IFIT2, NR4A2, TRIM21, CNIH3, SVIP, SOX9

Column: peerj-08-8371-s007.xlsx-Table_S6-Unnamed_71
Genes (38): NR4A1, SESN2, CNIH3, MACROD1, CCR7, TBC1D2B, CCL3L1, KIF11, ZC3H12A, HMGB2, NLRC5, SACK1G, FOSB, NR1D1, PERM1, CREBRF, TMPO, DTX3L, NUCKS1, CDCA7, CCL20, ATF3, CCNB3, SOX9, CXCR4, AURKB, ISG15, PLK1, EDN1, KIF20B, PIK3R5, KLF15, DHX58, KNTC1, HES2, MAFF, CD34, PER1

Column: peerj-08-8371-s007.xlsx-Table_S6-Unnamed_72
Genes (35): TRIB1, IRF7, BIRC5, NR4A1, E2F8, NR1D1, HES1, EDN1, NFKBIZ, CCNB1, CCR7, IRS2, HES2, TNFSF10, TOP2A, NUPR1, PLK1, NUCKS1, NCAPG2, DTL, ZNFX1, HELLS, NLRC5, TMOD1, SOX9, ANKRD1, GDF6, SVIP, ID1, PASK, BCL2L11, PTCH1, TYMS, PER1, OAS2

Column: peerj-08-8371-s007.xlsx-Table_S6-Unnamed_73
Genes (36): KIF11, CDCA5, ISG15, BCL2L11, SESN2, FOSB, NRM, CSF2, PLEKHA7, CBLN1, MX2, GDF6, DLL1, TOP2A, AURKB, BIRC5, ID1, NUCKS1, NEK2, CREBRF, ZC3H12A, CXCR4, BATF2, BDKRB2, HES1, NLRC5, ANG, MAFF, CCL3L1, NUPR1, EDN1, ADRA2A, CDC45, MT1A, CDC6, POLQ

Column: peerj-08-8371-s007.xlsx-Table_S6-Unnamed_74
Genes (33): MCM3, FOSB, NR4A2, SESN2, NR1D1, MYBL1, COLEC12, ZNFX1, NUCKS1, UHRF1, TOP2A, DUSP1, TRIB1, IRF7, TMOD1, CCL3L1, EDN1, NR4A1, NLRC5, PKMYT1, PER1, MACROH2A2, CSF2, CCNB1, NOCT, TYMS, MACROD1, HTR2A, ZC3H12A, IL11, SOX9, ANG, HELLS

Column: peerj-08-8371-s007.xlsx-Table_S6-Unnamed_75
Genes (34): ANG, ID1, CDCA7, TUBB4A, SACK1G, CHAC1, CDCA5, CDC6, ZBTB5, ZC3H12A, PIK3R5, PER1, ABTB2, KLF15, NOCT, CCL3L1, MAFF, SPDL1, SESN2, SOX9, FOSB, MKI67, MACROH2A2, AURKB, CD34, DEPDC1, HES1, CCNB1, CENPE, TRIB1, ARID5B, CSRNP1, ADRA2A, BIRC5

Column: peerj-08-8371-s007.xlsx-Table_S6-Unnamed_76
Genes (37): CTNS, KLF15, PTAFR, ISG15, E2F8, STMN1, SPDL1, FOXS1, POLE, PIK3R5, CHAC1, IRS2, HES1, PER1, SACK1G, PASK, MCM3, ZBTB5, NR1D1, DNA2, SESN2, CCR7, MACROD1, TNFSF10, TRIB1, HTR2A, NFKBIZ, SVIP, NR4A1, SOD2, TGM2, PLK1, NOCT, CYTIP, FOSB, CERS4, TOP2A

Column: peerj-08-8371-s007.xlsx-Table_S6-Unnamed_77
Genes (35): ZC3H12A, ABTB2, CSRNP1, STMN1, HES1, PADI2, MCM3, HTR2A, GDF6, COLEC12, DEPDC1, TNFSF10, UHRF1, CCL3L1, CD34, NR1D1, SACK1G, SVIP, CHAC1, PERM1, BCL2L11, ASF1B, CSF2, TOP2A, DEDD2, ZNFX1, MCM7, CREBRF, MX2, KLF15, TYMS, PER1, NCAPG2, MACROH2A2, ACTA2

Column: peerj-08-8371-s007.xlsx-Table_S6-Unnamed_78
Genes (32): CASP14, AURKB, SOX9, CD34, XRCC2, HES2, ZC3H12A, SACK1G, SPDL1, NUCKS1, IFIT2, EDN1, CCL3L1, SQSTM1, ID1, PLK1, FOXS1, DEPDC1, TRIB1, BCL2L11, NFKBIZ, NLRC5, CTNS, TNFSF10, PADI2, FOSB, NR1D1, MAFF, HES1, SCARF1, BIRC5, SAT1

Column: peerj-08-8371-s007.xlsx-Table_S6-Unnamed_79
Genes (31): STMN1, FOSB, CDCA8, BDKRB2, KIF20B, BATF2, ID1, NUCKS1, NR4A1, CCNB3, PLK1, MX2, CHAC1, PER1, PKMYT1, MACROH2A2, PERM1, PTCH1, IRF1, NOCT, FOXS1, ISG15, ZC3H12A, BIRC5, IRS2, CDC6, SQSTM1, BCL2L11, POLE, TRIB1, KLF15

Column: peerj-08-8371-s007.xlsx-Table_S6-Unnamed_80
Genes (34): CEMIP, CENPE, TMPO, SACK1G, ANKRD1, CXCR4, TRIP13, TOP2A, AMPD3, ZC3H12A, PERM1, TYMS, PIK3R5, TRIM21, DEPDC1, NUCKS1, CCNB1, BDKRB2, CBLN1, LMNB1, ISG15, HES2, SAT1, NR1D1, SLITRK2, BATF2, PTCH1, HES1, MACROH2A2, ABL2, DLL1, MKI67, GDF6, CCDC8

Column: peerj-08-8371-s007.xlsx-Table_S6-Unnamed_81
Genes (32): CCNB3, IRF1, PADI2, MYBL1, DLL1, ANG, FOXS1, BATF2, SEMA3D, IRF7, SACK1G, IL11, PTCH1, RNF19B, TYMS, GDF6, EDN1, MIS18A, SVIP, CSF2, ATF3, NUCKS1, TRIB1, TMPO, HES2, CCL3L1, TGM2, CENPE, DUSP16, KIF11, HTR2A, CYTIP

Column: peerj-08-8371-s007.xlsx-Table_S6-Unnamed_82
Genes (26): CDCA5, AURKB, CENPE, MCM7, DEDD2, SLITRK2, TRIP13, TRIM21, STMN1, DTL, DLL1, NLRC5, ATF3, NOCT, EDN1, PLK1, PERM1, TRIB1, CSF2, CTNS, AMPD3, ZC3H12A, CYP26A1, TNFSF10, FOSB, IRS2

Column: peerj-08-8371-s007.xlsx-Table_S6-Unnamed_83
Genes (29): RNF19B, CD34, POLQ, DTL, NR4A1, AURKB, SESN2, HELLS, CSF2, NCCRP1, SAPCD2, PKMYT1, SCARF1, IRF7, GDF6, DYNC1I1, BCL2L11, E2F8, MIS18A, TRIB1, MACROH2A2, SH3PXD2B, NLRC5, PER1, NOCT, BATF2, NEK2, ZBTB5, SOD2

Column: peerj-08-8371-s007.xlsx-Table_S6-Unnamed_84
Genes (26): SOD2, XRCC2, NUCKS1, BIRC5, EDN1, NUPR1, KLF15, MYH14, ATF3, RNF19B, DYRK3, HES2, UHRF1, MCM7, PKMYT1, MCM3, HES1, SACK1G, ZNFX1, CSF2, CCNB1, COLEC12, CEMIP, ZBTB5, NOCT, CDCA5

Column: peerj-08-8371-s007.xlsx-Table_S6-Unnamed_85
Genes (25): BIRC5, TUBB4A, POLE, NR4A2, CCNB1, RNF19B, PADI2, KLF15, ABL2, NOCT, SESN2, MST1R, GDF6, ADRA2A, CDCA8, IL11, NUCKS1, SULT1C4, MAFF, BATF2, NR1D1, ABTB2, DTL, FOSB, SVIP

Column: peerj-08-8371-s007.xlsx-Table_S6-Unnamed_86
Genes (25): EDN1, SESN2, NLRC5, MCM3, IFIH1, PLK1, AMPD3, POLE, E2F8, ZC3H12A, RNF19B, CBLN1, EXO1, NEK2, IL11, DEPDC1, ZBTB5, NR4A1, CENPE, NR1D1, SQSTM1, NCAPG2, MACROH2A2, ID1, PADI2

Column: peerj-08-8371-s007.xlsx-Table_S6-Unnamed_87
Genes (27): BATF2, CD34, ZC3H12A, PADI2, CCL20, STMN1, UHRF1, BDKRB2, KLF15, SPC24, PLK1, TRIB1, NR4A1, AURKB, SULT1C4, DUSP16, DYRK3, FOXS1, DRC8, SNAP25, ID1, IRF1, MAD2L1, HES1, CDCA7, CSF2, IL11

Column: peerj-08-8371-s007.xlsx-Table_S6-Unnamed_88
Genes (24): TRIM21, CSF2, NOCT, NPY, NCCRP1, ZBTB5, TMPO, PKMYT1, ZC3H12A, CCL20, ANG, TUBB4A, HES1, BDKRB2, CENPA, MCM7, PADI2, PTCH1, NR4A2, NR1D1, CHAC1, PLK1, PERM1, NUPR1

Column: peerj-08-8371-s007.xlsx-Table_S6-Unnamed_89
Genes (26): SOD2, PTCH1, FOSB, NOCT, SAPCD2, ID1, BDKRB2, CDCA7, CCN5, SQSTM1, ABL2, CCNB1, POLQ, PLK1, PASK, ANG, MMP3, TMPO, SH3PXD2B, DLL1, TRIB1, CXCR4, HES2, DEPDC1B, PFKFB3, RND1

Column: peerj-08-8371-s007.xlsx-Table_S6-Unnamed_90
Genes (23): MAD2L1, DEDD2, IL11, IRS2, MACROH2A2, SVIP, MYBL1, LAMC2, IRF1, CCN5, CREBRF, SGO1, RNF19B, DLL1, XRCC2, HJURP, MCM3, KLF15, PTCH1, PADI2, TRIB1, HTR2A, ARC

Column: peerj-08-8371-s007.xlsx-Table_S6-Unnamed_91
Genes (18): CD34, MACROH2A2, PLK1, MST1R, SULT1C4, CDCA8, DLL1, DUSP16, NLRC5, ZC3H12A, AURKB, TRIM21, DUSP1, MYBL1, NR1D1, ATF3, PASK, MCM7

Column: peerj-08-8371-s007.xlsx-Table_S6-Unnamed_92
Genes (21): PADI2, XRCC2, MST1R, DTL, ID1, TMPO, MMP3, SOD2, MCM7, SOX9, DUSP16, CCNB1, CD34, RNF213, SNAP25, POLE, UBN2, AURKB, GDF6, CSRNP1, MYBL1

Column: peerj-08-8371-s007.xlsx-Table_S6-Unnamed_93
Genes (23): SPC24, XRCC2, KCNH4, CCNB1, POLE, SLC2A4RG, LAMC2, NUPR1, SESN2, HLX, SOX9, ANLN, AURKB, MST1R, BIRC5, NEK2, TRIB1, PTCH1, EDN1, KIF15, PLK1, HTR2A, SAPCD2

Column: peerj-08-8371-s007.xlsx-Table_S6-Unnamed_94
Genes (20): TREX1, TYMS, SH3PXD2B, ZC3H12A, PTCH1, SOD2, XRCC2, DEPDC1, CCNB1, DYRK3, BDKRB2, SESN2, HLX, KCNH4, SVIP, ATF3, DHX58, ZNFX1, AURKB, CREBRF

Column: peerj-08-8371-s007.xlsx-Table_S6-Unnamed_95
Genes (20): PTCH1, ZNFX1, IL11, DLL1, TMPO, CCR7, CDCA8, SESN2, COLEC12, DEPDC1, DTL, CENPA, PKMYT1, ZBTB5, NLRC5, MAFF, DUSP1, NR4A2, FOXS1, CDHR4

Column: peerj-08-8371-s007.xlsx-Table_S6-Unnamed_96
Genes (21): NEK2, ISG15, MAD2L1, ZNFX1, RNF213, CCDC8, PERM1, MAFF, TRIB1, KLF15, MCM2, SH3PXD2B, CDC6, CCNB1, NR4A1, IFIH1, MYBL1, TOP2A, POLE, CD34, FOXS1

Column: peerj-08-8371-s007.xlsx-Table_S6-Unnamed_97
Genes (21): NR4A1, CDCA7, HES1, MST1R, MAFF, SESN2, MIS18A, NR1D1, NLRC5, DEDD2, AURKB, DLL1, DYRK3, IRS2, TOP2A, SPC24, CCDC8, SMC4, SOX9, FBXL20, SOD2

Column: peerj-08-8371-s007.xlsx-Table_S6-Unnamed_98
Genes (19): CDC6, NR4A2, ZNFX1, MYBL1, ANG, CCL3L1, DTX3L, BIRC5, AURKB, ID1, EDN1, SOD2, HES2, HES1, IRS2, NR4A1, CCNB1, CCL20, CCDC8

Column: peerj-08-8371-s007.xlsx-Table_S6-Unnamed_99
Genes (20): MX2, IFIH1, EDN1, TYMS, MIS18A, SESN2, HES1, CCNB1, BIRC5, ANG, ZC3H12A, CTNS, HJURP, TOP2A, FBXO39, FOSB, SLC2A4RG, MAFF, TRIP13, MST1R

Column: peerj-08-8371-s007.xlsx-Table_S6-Unnamed_100
Genes (17): MAD2L1, TMPO, FOSB, MACROH2A2, PER1, PIMREG, CDCA7, FBXO39, SESN2, PASK, ANG, IL11, ZNFX1, ZC3H12A, AURKB, SAT1, NR4A1

Column: peerj-08-8371-s007.xlsx-Table_S6-Unnamed_101
Genes (16): MAFF, MACROH2A2, ANLN, PKMYT1, CCNB3, HES1, ZBTB5, CCL20, GDF6, FOSB, PER1, MAD2L1, MCM7, SACK1G, TRIB1, TMPO

Column: peerj-08-8371-s007.xlsx-Table_S6-Unnamed_102
Genes (17): EDN1, NPY, MAD2L1, POLQ, MACROH2A2, CCNB1, NR4A1, TNFSF10, SVIP, ZBTB5, DEDD2, XRCC2, CENPA, HJURP, DUSP16, ANG, SACK1G

Column: peerj-08-8371-s007.xlsx-Table_S6-Unnamed_103
Genes (17): NLRC5, NR1D1, SGK1, KLF15, HES1, TNFSF10, SESN2, DEPDC1, POLQ, PASK, DUSP16, MCM7, NR4A1, FOSB, POLE, DEPDC1B, XRCC2

Column: peerj-08-8371-s007.xlsx-Table_S6-Unnamed_104
Genes (19): RMI2, HLX, MACROH2A2, SOD2, DEPDC1, KLF15, SGK1, HES1, ZBTB5, ZC3H12A, ZNFX1, ANG, BCL2L11, XRCC2, NR1D1, ANLN, FOXS1, CREBRF, IRF7

Column: peerj-08-8371-s007.xlsx-Table_S6-Unnamed_105
Genes (17): FOXS1, ABTB2, MAFF, BIRC5, TMPO, PERM1, POLQ, NPY, NUCKS1, NR1D1, MIS18A, FOSB, POLE, DUSP1, ANG, GABRP, DUSP16

Column: peerj-08-8371-s007.xlsx-Table_S6-Unnamed_106
Genes (18): BATF2, IRS2, NR4A1, TYMS, ID1, PERM1, CENPA, RASSF10, DEPDC1B, DEPDC1, MACROH2A2, FOSB, SOX9, MIS18A, TMOD1, KLF15, E2F8, MCM7

Column: peerj-08-8371-s007.xlsx-Table_S6-Unnamed_107
Genes (18): BCL2L11, FOXS1, RND1, HTR2A, HES1, DEPDC1, MIS18A, ID1, MCM7, IL11, MACROH2A2, CREBRF, HES2, NR1D1, PLEKHA7, CENPE, KCNH4, GDF6

Column: peerj-08-8371-s007.xlsx-Table_S6-Unnamed_108
Genes (17): EDN1, DHX58, NRM, HTR2A, TGM2, FOXS1, NUCKS1, GDF6, XRCC2, ID1, PERM1, UHRF1, ZC3H12A, ANG, HES2, DUSP1, KNTC1

Column: peerj-08-8371-s007.xlsx-Table_S6-Unnamed_109
Genes (18): MIS18A, TRIB1, TRIP13, TUBB4A, BATF2, HLX, POLE, FOSB, SOX9, CSF2, PERM1, NLRC5, IRS2, EDN1, CCR7, MT1A, MAD2L1, ZC3H12A

Column: peerj-08-8371-s007.xlsx-Table_S6-Unnamed_110
Genes (16): KLF15, DEPDC1, CDC6, MT1A, TRIB1, CCDC8, MACROH2A2, HES2, FOXS1, GDF6, CHAC1, BIRC5, TMPO, CERS4, KCNH4, NOCT

Column: peerj-08-8371-s007.xlsx-Table_S6-Unnamed_111
Genes (17): TRIP13, FOXS1, ASF1B, DUSP16, MIS18A, RND1, EDN1, CHAC1, TRIB1, NR1D1, MCM3, ABL2, DHX58, GDF6, MAD2L1, CSF2, TOP2A

Column: peerj-08-8371-s007.xlsx-Table_S6-Unnamed_112
Genes (16): RNF19B, PERM1, CEMIP, MCM7, HTR2A, HES2, SQSTM1, NLRC5, SPDL1, CCL3L1, RND1, EDN1, CCR7, ZBTB5, SCARF1, IRS2

Column: peerj-08-8371-s007.xlsx-Table_S6-Unnamed_113
Genes (16): IRS2, DEPDC1, MAD2L1, LMNB1, POLQ, CDC6, GDF6, NOCT, MKI67, MIS18A, SOD2, MCM3, ZC3H12A, PER1, CEMIP, KNTC1

Column: peerj-08-8371-s007.xlsx-Table_S6-Unnamed_114
Genes (16): HES2, TOP2A, SVIP, ZBTB5, PIK3R5, KLF15, BIRC5, FOXS1, SERTAD4, ABL2, IRF1, EDN1, TGM3, GDF6, TRIB1, KNTC1

Column: peerj-08-8371-s007.xlsx-Table_S6-Unnamed_115
Genes (14): NLRC5, SVIP, MAD2L1, PADI2, CEMIP, TRIP13, SACK1G, STMN1, NR1D1, EDN1, CCL3L1, POLQ, IL11, PERM1

Column: peerj-08-8371-s007.xlsx-Table_S6-Unnamed_116
Genes (12): NLRC5, SVIP, ZBTB5, CCDC8, CD34, TNFSF10, PADI2, PER1, KLF15, PLK1, ID1, TRIM21

Column: peerj-08-8371-s007.xlsx-Table_S6-Unnamed_117
Genes (16): PIK3R5, PADI2, CD34, GDF6, NR1D1, POLQ, PLK1, MAD2L1, HTR2A, MYBL1, NUPR1, MIS18A, KLF15, MMP3, SGK1, NLRC5

Column: peerj-08-8371-s007.xlsx-Table_S6-Unnamed_118
Genes (16): NR1D1, GABRP, SOD2, KLF15, ID1, ZBTB5, NUPR1, EDN1, CD34, SACK1G, DYNC1I1, ZC3H12A, NCAPG2, SNAP25, HES2, PLK1

Column: peerj-08-8371-s007.xlsx-Table_S6-Unnamed_119
Genes (13): SOD2, TMPO, SEMA3D, HTR2A, NR1D1, AURKB, POLQ, IRS2, RASSF10, TNFSF10, NUPR1, BDKRB2, BIRC5

Column: peerj-08-8371-s007.xlsx-Table_S6-Unnamed_120
Genes (13): TRIB1, GDF6, ID1, SGK1, BIRC5, ZBTB5, ISG15, ZC3H12A, ATF3, KLF15, SOD2, RMI2, PTCH1

Column: peerj-08-8371-s007.xlsx-Table_S6-Unnamed_121
Genes (16): GABRP, TRIB1, CBLN1, CHAC1, PKMYT1, POLQ, TMPO, NEK2, ISG15, BCL2L11, WNT7B, COLEC12, EDN1, DLL1, HTR2A, NR1D1

Column: peerj-08-8371-s007.xlsx-Table_S6-Unnamed_122
Genes (14): DLL1, CCNB1, ZC3H12A, RASSF10, ID1, CBLN1, TYMS, DYRK3, KLF15, MYBL1, TRIB1, CEMIP, NUCKS1, BIRC5

Column: peerj-08-8371-s007.xlsx-Table_S6-Unnamed_123
Genes (15): NR1D1, HTR2A, NLRC5, RMI2, NR4A2, ISG15, IL11, SVIP, SESN2, MST1R, TYMS, CHAC1, TMPO, BATF2, MAD2L1

Column: peerj-08-8371-s007.xlsx-Table_S6-Unnamed_124
Genes (14): IFIH1, ID1, AURKB, ZBTB5, CYTIP, CBLN1, CENPE, ZC3H12A, NLRC5, TRIB1, BCL2L11, CEMIP, SOD2, IL11

Column: peerj-08-8371-s007.xlsx-Table_S6-Unnamed_125
Genes (14): SVIP, SESN2, HTR2A, BIRC5, IL11, PKMYT1, TMPO, NUCKS1, NLRC5, POLQ, TGM2, CD34, CCL20, ZNFX1

Column: peerj-08-8371-s007.xlsx-Table_S6-Unnamed_126
Genes (13): TRIB1, NUPR1, KLF15, TYMS, MAFF, ZC3H12A, RASGEF1B, NLRC5, CCNB1, SOD2, HJURP, CSF2, BATF2

Column: peerj-08-8371-s007.xlsx-Table_S6-Unnamed_127
Genes (13): DEDD2, SOD2, KCNIP4, IL11, SESN2, PASK, CENPE, CD34, CHAC1, TMPO, NR1D1, NUPR1, BIRC5

Column: peerj-08-8371-s007.xlsx-Table_S6-Unnamed_128
Genes (13): TYMS, ZNFX1, CEMIP, NUPR1, NR4A1, COLEC12, TRIB1, TGM2, ID1, SOD2, SCARF1, ANLN, BIRC5

Column: peerj-08-8371-s007.xlsx-Table_S6-Unnamed_129
Genes (12): NOCT, NPY, HES1, HTR2A, MT1A, SOD2, IL11, BIRC5, SVIP, MAFF, ISG15, NLRC5

Column: peerj-08-8371-s007.xlsx-Table_S6-Unnamed_130
Genes (11): BIRC5, ZC3H12A, TYMS, CSF2, CREBRF, ABL2, NLRC5, CD34, ANG, ISG15, NR4A1

Column: peerj-08-8371-s007.xlsx-Table_S6-Unnamed_131
Genes (12): ISG15, TYMS, KCNIP4, CBLN1, CD34, TMPO, IL11, HMMR, FOSB, RNF19B, HES1, SOD2

Column: peerj-08-8371-s007.xlsx-Table_S6-Unnamed_132
Genes (11): ANG, NUPR1, MACROH2A2, TYMS, IL11, SCARF1, TRIB1, CCN5, SPDL1, SOX9, BIRC5

Column: peerj-08-8371-s007.xlsx-Table_S6-Unnamed_133
Genes (10): CHAC1, PTAFR, DUSP16, SOD2, NOCT, IL11, STMN1, DHX58, TYMS, FOSB

Column: peerj-08-8371-s007.xlsx-Table_S6-Unnamed_134
Genes (9): MACROH2A2, BIRC5, CEMIP, CCR7, ABL2, IL11, MCM7, DUSP16, MKI67

Column: peerj-08-8371-s007.xlsx-Table_S6-Unnamed_135
Genes (8): NCCRP1, SVIP, SAPCD2, MCM7, RNF19B, ISG15, CDC6, DUSP16

Column: peerj-08-8371-s007.xlsx-Table_S6-Unnamed_136
Genes (6): NLRC5, TOP2A, TYMS, SPDL1, MCM7, XRCC2

Column: peerj-08-8371-s007.xlsx-Table_S6-Unnamed_137
Genes (8): CDCA8, IL11, CCL3L1, PTCHD1, CD34, STMN1, PADI2, XRCC2

Column: peerj-08-8371-s007.xlsx-Table_S6-Unnamed_138
Genes (5): MKI67, NUPR1, HLX, PLK1, POLE

Column: peerj-08-8371-s007.xlsx-Table_S6-Unnamed_139
Genes (6): PER1, DEPDC1, NCCRP1, POLE, SNAP25, SOD2

Column: peerj-08-8371-s007.xlsx-Table_S6-Unnamed_140
Genes (6): BDKRB2, PERM1, FOXS1, SPC24, TNFSF10, BIRC5

Column: peerj-08-8371-s007.xlsx-Table_S6-Unnamed_141
Genes (7): FOXS1, PADI2, PERM1, TRIP13, PTCH1, SGK1, ISG15

Column: peerj-08-8371-s007.xlsx-Table_S6-Unnamed_142
Genes (7): WNT7B, IRS2, PLK1, BCL2L11, TYMS, PERM1, MIS18A

Column: peerj-08-8371-s007.xlsx-Table_S6-Unnamed_143
Genes (7): GDF6, CCDC8, SNAP25, HES2, IL11, SH3PXD2B, NUCKS1

Column: peerj-08-8371-s007.xlsx-Table_S6-Unnamed_144
Genes (6): MIS18A, CNIH3, TRIP13, TBC1D2B, BDKRB2, AMPD3

Column: peerj-08-8371-s007.xlsx-Table_S6-Unnamed_145
Genes (6): TMOD1, EDN1, PTCH1, HES2, DLL1, IRS2

Column: peerj-08-8371-s007.xlsx-Table_S6-Unnamed_147
Genes (5): POLQ, GDF6, MST1R, SH3PXD2B, CENPE

Column: peerj-08-8371-s007.xlsx-Table_S6-Unnamed_148
Genes (5): KLF15, TBC1D2B, MT1A, EDN1, AURKB

Column: peerj-08-8371-s007.xlsx-Table_S6-Unnamed_151
Genes (5): SESN2, ID1, ZBTB5, MST1R, SCARF1

Column: peerj-08-8371-s007.xlsx-Table_S6-Unnamed_152
Genes (6): KLF15, RASGEF1B, HTR2A, NOCT, POLQ, AURKB

Column: peerj-08-8371-s007.xlsx-Table_S6-Unnamed_153
Genes (6): ZNFX1, KLF15, NR1D1, RFTN2, JAKMIP3, PKMYT1

Column: peerj-08-8371-s007.xlsx-Table_S6-Unnamed_154
Genes (6): ABL2, ID1, CCNB1, ZC3H12A, MAFF, NR1D1

Column: peerj-08-8371-s007.xlsx-Table_S6-Unnamed_155
Genes (5): DSC3, SLC2A4RG, SESN2, DEDD2, TRIB1

Column: peerj-08-8371-s007.xlsx-Table_S6-Unnamed_156
Genes (5): CHAC1, ZC3H12A, RASGEF1B, ID1, NR4A1

Column: peerj-08-8371-s007.xlsx-Table_S6-Unnamed_157
Genes (6): HES1, RNF19B, TMPO, HTR2A, CYTIP, RND1

Column: peerj-08-8371-s007.xlsx-Table_S6-Unnamed_158
Genes (6): ZNFX1, TRIB1, ANG, ZC3H12A, CXCR4, MCM3

Column: peerj-08-8371-s007.xlsx-Table_S6-Unnamed_159
Genes (6): CENPA, FOSB, SVIP, SPDL1, MAFF, TMPO

Column: peerj-08-8371-s007.xlsx-Table_S6-Unnamed_160
Genes (6): TRIB1, DEDD2, CENPN, TGM3, CCN5, NLRC5

Column: peerj-08-8371-s007.xlsx-Table_S6-Unnamed_161
Genes (6): CHAC1, MACROH2A2, NR4A1, CD34, STMN1, NLRC5

Column: peerj-08-8371-s007.xlsx-Table_S6-Unnamed_162
Genes (5): MKI67, NUPR1, PTAFR, CEMIP, HES1

Column: peerj-08-8371-s007.xlsx-Table_S6-Unnamed_163
Genes (6): ANG, PADI2, BIRC5, SVIP, DUSP16, SOD2

Column: peerj-08-8371-s007.xlsx-Table_S6-Unnamed_164
Genes (6): TYMS, NLRC5, FOSB, COLEC12, PLK1, MCM7

Column: peerj-08-8371-s007.xlsx-Table_S6-Unnamed_165
Genes (5): SNAP25, CCN5, BIRC5, XRCC2, NUPR1

Column: peerj-08-8371-s007.xlsx-Table_S6-Unnamed_166
Genes (5): PTCHD1, SOD2, MACROH2A2, BDKRB2, ISG15

Column: peerj-08-8371-s007.xlsx-Table_S6-Unnamed_167
Genes (5): CBLN1, HLX, PTAFR, BIRC5, PTCH1

Column: peerj-08-8371-s007.xlsx-Table_S6-Unnamed_168
Genes (5): TYMS, WNT7B, ISG15, DEPDC1, DUSP16

Column: peerj-08-8371-s007.xlsx-Table_S6-Unnamed_169
Genes (5): IL11, FOXS1, MCM7, TYMS, SH3PXD2B

Column: peerj-08-8371-s006.xlsx-Table_S5-Unnamed_5
Caption: A total of 360 DEGs were identified in the current study (**Table S5**)  Differentially expressed genes (DEGs) identified in AhR knock-down porcine granulosa cells after 3, 12 or 24 hours of 2,3,7,8-tetrachlorodibenzo-p-dioxin (TCDD) treatment  Click here for additional data file
Genes (333): HES2, SFRP2, ITPKA, B4GALT5, FAM43A, RRM2, CD34, PASK, CASP14, RSAD2, DDIAS, ANKRD66, EDNRA, RNF24, TMC7, SGCD, EDN1, CENPE, PTGIS, CENPL, BDKRB2, SOCS3, FBXO5, SQSTM1, HMMR, MKI67, COX6B2, SAPCD2, ADAR, NLRC5, MIS18A, ATF3, PRDM1, E2F1, TTK, STMN1, KCNC4, GEN1, E2F8, SOD2, EXO1, CCNB2, TYMS, WNT7B, ICAM2, SLC43A2, NUPR1, CERS6, CDKN2C, RASSF10, PPL, RASL11B, ODAPH, ZFAND2A, CREBRF, FOXS1, BCL2L11, CHSY3, SESN2, MMP3, FAM25A, PLK1, DOK2, TNFAIP3, PML, RND1, PDGFA, PADI2, POLQ, GDAP1, SPC24, ZC3H12A, KLF15, DUSP16, PIF1, TMSB15A, GABRP, CHAC1, AURKB, DIAPH3, ASF1B, TUBB4A, SAT1, CDC6, IRF1, PDYN, MAD2L1, PKMYT1, DUSP1, KIAA1549L, KCNH4, FBXL20, PFKFB3, SULT1C4, DEDD2, DEPDC1, SLC7A2, NR1D1, SEMA4D, SLC46A3, DTX3L, ARG1, MT1A, RFTN2, HJURP, FCGR3A, OAS2, TRIB1, CENPS, FOSB, ARMCX1, CTNS, TGM2, SRL, BBS7, NR4A1, MCM2, ARID5B, CYP26A1, CSF2, KIF15, MX2, FOXM1, CDCP1, CBLN1, S100A9, MCM3, MYBL1, MST1R, TCF19, MCM7, NUP62CL, TCP11L2, SLC18A1, KCNIP3, NFKBIZ, RMI2, NFIL3, DNAAF6, PERM1, DUSP5, SCARF1, CCDC8, HES1, SPDL1, ARC, TRIM21, CENPN, LRRTM4, BIRC5, NUCKS1, ANLN, PDE4B, GASK1B, IFIH1, RASD1, SLC2A4RG, NEURL1B, MACROD1, SOX9, NCAPG2, CCNB1, LMNB1, DYRK3, SMOX, TMPO, MAFF, PBK, DNA2, CERS4, SLITRK2, CDCA7, TOP2A, TRANK1, CENPM, NR4A2, RNF213, IRF7, MGP, DLL1, SKA1, CDC20, CXCR4, CCN5, HCAR2, PPIF, CEMIP, SNAP25, GINS1, ANKRD29, DTL, CCL20, CDCA5, ANG, SACK1G, B3GNT7, LGALS9, PER1, ID1, MYH14, DESI1, GTSE1, GDF6, JAKMIP3, ARID5A, UBN2, CENPA, DYNC1I1, CCNB3, TGM3, MAPK4, SOX5, POLE, HMGB2, PIK3R5, NCAPG, STX11, PABIR2, SACK1D, TBC1D2B, SVIP, TMEM140, FBXO39, GBP1, TMEM154, SERTAD4, NCCRP1, DLGAP5, C11orf96, C9orf72, KIF20B, UHRF1, SMC4, CDK1, GPM6B, CXCL8, KIF4A, NEK10, XRCC2, DEPDC1B, ZBP1, XKR5, CD274, TLR2, PCLAF, NR4A3, SGO1, BATF2, CDCA8, HLX, COLEC12, HELLS, RHNO1, GAS2L3, SLC2A3, ANKRD1, LAMC2, SEMA3D, ISG15, HMGB3, ONECUT2, RNF122, DRC8, HMGN2, OLFM1, RASGEF1B, CCR7, TREX1, PLEKHA4, CCN4, PPP2R2C, PTAFR, SH3PXD2B, IL11, MACROH2A2, TNFSF10, SLFN11, IFIT2, ACTA2, UGT1A6, AIG1, CCL3L1, CDHR4, RTP4, CYTIP, ABL2, CDCA3, NOCT, CSRNP1, TMEM86A, RAD51AP1, IL1A, NEK2, ADRA2A, KCNIP4, CNIH3, DSC3, PIMREG, NPY, C2CD4B, MCM4, E2F7, NRM, DHX58, TRIP13, ZBTB5, RNF19B, TFAP2C, SGK1, ABCA1, ZNFX1, ABTB2, TMOD1, RHCG, PLEKHA7, PADI1, HOPX, KNTC1, HTR2A, KIF11, CDC45, SETX, PAPPA, HSD3B1, PTCHD1, TK1, TMEM158, PTCH1, OSER1, IRS2, LAMA1, AMPD3, BUB1B

Column: peerj-08-8371-s008.xlsx-Table_S7-Unnamed_2
Caption: We found that 13 differentially expressed genes (DEGs; **Table S7**)  Differentially expressed genes indentified both in the current study and in our previous study devoted to examining the TCDD effects in intact porcine granulosa (Sadowska et al., 2017)  Click here for additional data file
Genes (12): SOX9, NEURL1, CCL20, TMEM86A, NR4A3, RNF19B, GABRP, CEMIP, ID1, ANKRD1, NR4A2, RND1
